Paper: PMC11343855
Gene lists read by software from the paper's tables and supplementary files (Rummagene). Names were converted to human gene symbols, whatever the organism studied; row order is not kept.

Column: 41598_2024_70369_MOESM1_ESM.docx-5-Hub_Genes
Genes (10): APP, GNAI2, GNG2, GRB2, IGF1R, IGF2R, NR3C1, PAK1, PRKCB, PTPN1
